Source: Rummagene, which extracts columns of genes from supplementary tables. Genes are given as human symbols even where the study used another organism, and not in the table's order.

Genes (10): CLSTN3 GRWD1 IRF2BPL MMP25 PRPF18 RUNX1 SLC6A9 TKT VPS16 XPNPEP1
Column: media-6.csv--Unnamed_588

Genes (10): CBLN3 MMS19 PLPP1 SHB SLC6A11 SLK THOC5 TLE1 XPNPEP2 ZNF484
Column: media-6.csv--Unnamed_589

Genes (10): DNAJC1 LONP2 PHACTR2 PLPP3 SFTPB SHBG SLC6A12 TLE2 XPO1 YARS1
Column: media-6.csv--Unnamed_590

Genes (10): BMP6 CD81 PDXK RBP5 RNF222 RUNX1T1 SEMA4A SHC1 TLE3 XRCC2
Column: media-6.csv--Unnamed_591

Genes (10): EBF2 HDAC4 MADD NPFF RBM4B SFRP1 SLC6A13 TLE4 XRCC3 ZMAT3
Column: media-6.csv--Unnamed_592

Genes (10): CAV1 CDK13 FMNL1 FRMD8 SLC7A1 SPINK8 TLL2 TOR3A TOX ZNF106
Column: media-6.csv--Unnamed_593

Genes (10): CASK JADE3 MAD1L1 MLST8 PALS1 PSMG1 SLC71A1 SLC7A2 TLN1 XRCC5
Column: media-6.csv--Unnamed_594

Genes (10): CSRNP1 ESYT3 FNDC10 HERPUD2 RASSF2 SEC62 SLC8A2 STK16 TP63 YY1
Column: media-6.csv--Unnamed_595

Genes (9): ATL2 HHIP JRK LDLRAD4 RAPGEF5 TAF3 TLR5 TMEFF1 URAD
Column: media-6.csv--Unnamed_596

Genes (9): BCLAF1 BLVRA CBFA2T3 FBXW4 NR2E1 PDLIM2 SCARF1 TMEM120A YWHAE
Column: media-6.csv--Unnamed_597

Genes (10): ABCG5 CAV2 EIF4A3 GORASP1 HSD17B6 RAB34 SFTPC SLC7A4 TSPAN4 YWHAG
Column: media-6.csv--Unnamed_598

Genes (10): ABCG8 ATG13 CDH22 GPR137B GPR61 LY6D SKAP1 SLC8A1 TMPRSS3 YWHAZ
Column: media-6.csv--Unnamed_599

Genes (10): DNAH17 GALNT17 NUCKS1 RUNX2 SFRP5 SLC9A1 TBC1D10A TM9SF4 TRAPPC10 ZAP70
Column: media-6.csv--Unnamed_600

Genes (10): BCO2 IQANK1 RTCA SF1 SFTPD SLC25A12 SLC9A3 TBC1D5 TMPRSS2 UNKL
Column: media-6.csv--Unnamed_601

Genes (10): CDA CLEC3B KLHL25 RUNX3 RUVBL1 SHOX2 SLC25A2 SLC9A5 TENT4B ZFP36
Column: media-6.csv--Unnamed_602

Genes (10): ABCB11 ARAP3 ARHGEF28 MFSD1 PIEZO1 PTTG1IP RUNX1 SLC10A1 SNX25 TNNC2
Column: media-6.csv--Unnamed_603

Genes (10): CFAP410 GZF1 KCTD10 NCOA1 PLPP1 PLPPR2 RAB17 RNF144A SLC12A2 TNFAIP1
Column: media-6.csv--Unnamed_604

Genes (10): CPSF4L KRTAP3-1 MATR3 NUMB PLPP3 SLC12A3 SMURF2 TNFAIP2 WIPF3 ZNF3
Column: media-6.csv--Unnamed_605

Genes (10): DYNLL1 RHBDF1 RUNX1T1 SLC12A4 SMYD3 SNX17 STARD3NL TMEM267 TNFRSF1A ZNF182
Column: media-6.csv--Unnamed_606

Genes (10): MTMR14 MTSS1 NPFF RUSF1 SLC15A1 STK40 TMEM50B TNFRSF1B TNKS ZSCAN31
Column: media-6.csv--Unnamed_607

Genes (10): ALDH4A1 ATPAF1 CDK13 PTDSS1 SGCA SLC15A2 SPRTN SRSF4 TNNC1 ZNF24
Column: media-6.csv--Unnamed_608

Genes (10): CXCR5 HDAC10 MTARC1 PSMG1 SERPINA6 SERTAD2 SLC16A1 SUSD1 TNNI2 ZKSCAN1
Column: media-6.csv--Unnamed_609

Genes (10): CKAP5 EIF3A IMMP2L INF2 SLC17A1 SMIM5 TNNT2 TNS3 TP63 ZSCAN21
Column: media-6.csv--Unnamed_610

Genes (10): C11orf97 CA1 EIF3B JRK MAML1 PARP12 PIP5K1B SLC34A1 SUDS3 TNNT3
Column: media-6.csv--Unnamed_611

Genes (10): BMPR1A CBFA2T3 EIF3H GAREM1 MZF1 PIP4K2B SGCB SMIM15 TATDN2 TNR
Column: media-6.csv--Unnamed_612

Genes (10): ACTR6 CA2 CREB3L2 EIF3I MRPL19 NOC3L PLA2G6 SKAP1 SLC18A1 TNXB
Column: media-6.csv--Unnamed_613

Genes (10): CA4 CBL DAZAP2 DNAH17 IPPK MRPS25 RNF25 SLC18A2 SPNS1 TOP1
Column: media-6.csv--Unnamed_614

Genes (10): CCDC8 DNAI2 EIF4EBP3 MEAF6 SCRN1 SLC19A1 SLC4A4 TMEM72 TOP2B ZNF69
Column: media-6.csv--Unnamed_615

Genes (10): COP1 ILRUN IP6K1 NCALD RUNX3 SLC20A1 SMIM10 TP53 VAMP4 ZNF70
Column: media-6.csv--Unnamed_616

Genes (10): ARB2A DCHS1 LMBR1 PCED1A RNF40 SGK1 SLC20A2 STX11 TP53BP1 ZNF74
Column: media-6.csv--Unnamed_617

Genes (10): BECN1 DELE1 FNDC3B PLA2G10 PTCH2 SCG5 SLCO2A1 TP53BP2 XPO4 ZNF76
Column: media-6.csv--Unnamed_618

Genes (10): BRIP1 CBLB CSMD1 GIT2 KCNK5 SFSWAP SIAH2 SLCO1A2 TP73 ZNF79
Column: media-6.csv--Unnamed_619

Genes (10): ABCB11 BMPR1B CA6 KEAP1 MICAL1 NFKBIZ OBSCN PEA15 SGSH TPD52
Column: media-6.csv--Unnamed_620

Genes (10): ARHGAP9 CA9 CERK CUL7 HYAL2 NCOA1 SACK1G SLC22A1 SPARCL1 TPM1
Column: media-6.csv--Unnamed_621

Genes (10): C2 CRTC3 DGAT1 DNAJC6 NUMB RELL1 SGTA SLC22A3 SPOP TMEM253
Column: media-6.csv--Unnamed_622

Genes (10): ACTN1 DYNLL1 GINS3 HS1BP3 KATNAL1 SH3BGR SLC22A4 TPM3 TRIM14 ZNF133
Column: media-6.csv--Unnamed_623

Genes (10): ADGRV1 B4GALT4 CPEB1 EPS8L2 HIF3A JAKMIP2 SLC22A5 TNKS TPM4 ZNF135
Column: media-6.csv--Unnamed_624

Genes (10): ALDH4A1 B4GALT3 CLRN2 DDX31 DTNBP1 MELK NXN SLIT1 TPO ZNF136
Column: media-6.csv--Unnamed_625

Genes (10): B4GALT2 CCNI2 FHIP1B IRS2 RMND5A SLC35G6 SLIT3 TPP2 ZEB2 ZNF142
Column: media-6.csv--Unnamed_626

Genes (10): B3GALNT1 C3 DEPTOR EIF3A LINGO3 SIL1 SLC10A7 SMARCA2 TESPA1 ZNF143
Column: media-6.csv--Unnamed_627

Genes (10): ARRDC5 B3GALT2 EIF3B IKZF4 IQCH MYCBPAP NR2C2 PCGF2 SMARCA4 ZBTB24
Column: media-6.csv--Unnamed_628

Genes (10): ANKRD27 B3GALT1 CHST8 EIF3D HSP90B1 PLEKHM1 SH3GL1 ST6GAL1 STK33 ZBTB16
Column: media-6.csv--Unnamed_629

Genes (10): C2CD5 EIF3H MMP25 NMNAT1 PLEKHA3 SERPINH1 SH3GL2 TRAF2 ULK1 ZNF146
Column: media-6.csv--Unnamed_630

Genes (10): CBLN3 EIF3I ENKD1 NOL4 P2RY12 PHACTR4 RUSC2 SH3GL3 TRAF3 ZNF148
Column: media-6.csv--Unnamed_631

Genes (10): ALDH8A1 CA12 CBL CYP3A43 FBXO30 KIAA0319 SFTPB SMARCB1 TRADD TRAF5
Column: media-6.csv--Unnamed_632

Genes (10): ARL6 CAPRIN2 CCDC154 MBTPS1 PPP1R26 RNF222 SLC4A4 ST3GAL1 TRHR ZNF154
Column: media-6.csv--Unnamed_633

Genes (10): CCT3 GPR135 LRIG2 SNX4 ST3GAL2 USP44 VAMP4 VEZF1 ZMAT3 ZSCAN18
Column: media-6.csv--Unnamed_634

Genes (10): AACS KLC2 MED24 PCBD2 SEBOX SNX3 STX11 TRIM26 TRIO ZNF106
Column: media-6.csv--Unnamed_635

Genes (10): BCAR3 BECN1 C4BPA FBXL17 MAGI2 PALS1 RNF112 URI1 VPS16 ZBTB10
Column: media-6.csv--Unnamed_636

Genes (10): ACAD11 CBLB CTNNAL1 FNDC10 KCTD14 SHB ST3GAL4 TRIM66 TRPC3 ZNF185
Column: media-6.csv--Unnamed_637

Genes (10): ADAM19 CACNA1C CEP78 HHIP MARCHF7 PEA15 SHBG SMARCC1 TOMM70 TRPM2
Column: media-6.csv--Unnamed_638

Genes (10): BLVRA GBF1 HYAL2 RASL11B SETDB1 SHC1 SLC13A3 TRPS1 USP42 ZMYM2
Column: media-6.csv--Unnamed_639

Genes (9): AIDA DGAT1 EBF2 EVA1A LRBA MYOM1 SFTPC ZFTA ZNF205
Column: media-6.csv--Unnamed_640

Genes (10): ACTN1 CACNA1D CDH22 RIPK1 SEC24D SPINK8 SYDE2 TMEM108 TSN USP46
Column: media-6.csv--Unnamed_641

Genes (10): CRADD FCHSD2 GALNT17 KAT8 LYNX1 NIBAN2 SERPINH1 SLC71A1 TSC1 ZNF215
Column: media-6.csv--Unnamed_642

Genes (10): CHID1 CSRNP1 PPP1R1B SFTPD TLK1 TNFSF13 TRADD TSC2 VWA1 ZNF236
Column: media-6.csv--Unnamed_643

Genes (10): ADAM15 ARID5B C4BPB KLHL25 RFX7 SLC30A1 SNX4 TRAK2 URAD URB1
Column: media-6.csv--Unnamed_644

Genes (10): ADAM9 ANXA9 ARAP3 LYPD8 SMARCD1 SNX3 ST3GAL3 TSNAX ZC3H11A ZP3
Column: media-6.csv--Unnamed_645

Genes (10): BLTP1 CDS2 EIPR1 FBXW4 GZF1 MAP3K12 SMARCD2 ST8SIA1 TOX4 URI1
Column: media-6.csv--Unnamed_646

Genes (10): ASCC2 CDC5L CTNNAL1 GORASP1 PABPC4 PAPOLG PRDM2 SMO TST WIPF3
Column: media-6.csv--Unnamed_647

Genes (10): ADAM19 BMP1 DDR1 HRCT1 NLRC5 SMPD1 SNAP23 TMEM267 TTC1 ZBTB39
Column: media-6.csv--Unnamed_648

Genes (10): ANTXR1 DNAJC7 GBF1 MTMR14 NAPG PMEL PTP4A1 SMPD2 TBC1D4 TMPRSS3
Column: media-6.csv--Unnamed_649

Genes (10): LPIN3 LRP8 MYOM1 NAPA NUCKS1 OSBPL2 SGCA SMS STX7 TTC3
Column: media-6.csv--Unnamed_650

Genes (10): CASD1 ELMOD3 GGACT RHOBTB1 RIPK1 SIGLEC1 SUSD1 TTF1 TVP23A UNKL
Column: media-6.csv--Unnamed_651

Genes (9): BSND CRADD INF2 RASAL3 RGS9 SHOX2 SNAP25 TUB ZBED4
Column: media-6.csv--Unnamed_652

Genes (10): CACNA2D1 CHD6 FBP2 MFSD1 RNF208 SNAPC1 SUDS3 TELO2 TNFSF13 TTC23
Column: media-6.csv--Unnamed_653

Genes (10): ACTN2 CSDE1 FAR1 MRPL14 MUC5B PLPPR2 SGCB SNRPA SV2B TNFSF12
Column: media-6.csv--Unnamed_654

Genes (10): ACTR6 BFSP2 CACNB1 CDC6 SIPA1 SMURF2 SNRPD3 SUCLG2 TLCD2 TNFSF9
Column: media-6.csv--Unnamed_655

Genes (9): ADAM23 CACNB2 CCDC136 GXYLT2 MRPS25 SETD3 SNRPE SUCLG1 SV2A
Column: media-6.csv--Unnamed_656

Genes (10): ADAM15 BNIP3 DNAI2 NALF1 NT5DC2 PXDN RBM19 SMYD3 TRIM24 USP48
Column: media-6.csv--Unnamed_657

Genes (9): ADAM9 CACNB3 CCIN MEX3B MRPS9 RUSF1 SGSM2 SMIM10 SNTA1
Column: media-6.csv--Unnamed_658

Genes (10): ALMS1 ATPAF1 CDKL1 CDS2 D2HGDH MRPS6 RABGAP1L SGK1 SNTB1 ZNF541
Column: media-6.csv--Unnamed_659

Genes (10): BANF1 DNLZ MRPS5 MTARC1 PABPC4 RNF103 SCG5 SOAT1 TMCC2 TMEM117
Column: media-6.csv--Unnamed_660

Genes (10): ARHGAP44 CACNB4 CSMD1 DCAF5 DRC9 SKI SNAP23 SOD3 TNS3 TUFT1
Column: media-6.csv--Unnamed_661

Genes (10): ARNT2 BNIP3L FGF18 MALL NAPG PARP12 SGSH SKIL TULP1 ZMYND15
Column: media-6.csv--Unnamed_662

Genes (10): DPM2 DRC7 FAM20B GAREM1 IFRD2 MRPL34 NAPA SACK1G SORL1 TULP3
Column: media-6.csv--Unnamed_663

Genes (10): C6 CREB3L2 GGACT LIN7A LRRC8C MAPKAPK3 MRPL32 NCAPD2 SGTA SOS1
Column: media-6.csv--Unnamed_664

Genes (10): IPPK IQGAP1 MATN4 RNF10 SEMA3B SH3BGR SKP1 SOX5 TNFSF4 TRAF7
Column: media-6.csv--Unnamed_665

Genes (10): CPEB1 DLK1 IQSEC1 MAF1 MEAF6 NRP1 PINK1 SLMAP SOX12 TXK
Column: media-6.csv--Unnamed_666

Genes (10): CLRN2 FBP2 ILRUN KYAT1 MANF RHBDD1 SKP2 SP2 TXN ZBTB40
Column: media-6.csv--Unnamed_667

Genes (10): BBOX1 CCNI2 DST FNDC3B SLA SYNGAP1 TNFRSF10C TXNRD1 USP7 ZBTB5
Column: media-6.csv--Unnamed_668

Genes (10): CD84 LINGO3 LPGAT1 RAB7A REEP1 SIAH2 SPAG1 TNFRSF10B TYK2 ZCCHC9
Column: media-6.csv--Unnamed_669

Genes (10): ACD ACTN2 ARRDC5 KCNAB1 MFN2 MICAL1 TMEM11 TYMS UAP1 ZDHHC18
Column: media-6.csv--Unnamed_670

Genes (10): CDC25A CERK DUSP26 GGH MORN2 MRI1 RAPH1 SH3GL1 SPARC SUCLG2
Column: media-6.csv--Unnamed_671

Genes (10): CRELD1 CRTC3 HELZ MOSMO PROM1 SH3GL2 SLC1A2 SLF1 SPAST SUCLG1
Column: media-6.csv--Unnamed_672

Genes (10): CDK15 GINS3 KSR1 OTUB2 PUM3 SGIP1 SH3GL3 SPG7 TRIM24 TYRP1
Column: media-6.csv--Unnamed_673

Genes (10): ALDH8A1 ANKRD13A C8A DCLRE1A EPS8L2 GARNL3 HROB IL18R1 NBEAL1 SPI1
Column: media-6.csv--Unnamed_674

Genes (10): BPGM CAMKK1 CCDC154 CCIN CDC25B CYREN LMF1 RFX8 SLC1A3 TSC22D1
Column: media-6.csv--Unnamed_675

Genes (9): ASAP2 BANF1 DDX31 GPR135 OXSR1 SLC37A3 SLC4A3 SPINT1 UBA7
Column: media-6.csv--Unnamed_676

Genes (10): DCAF5 FLYWCH1 LRFN4 MRPL44 NR1I2 RMND5A SEBOX SPP1 UBE2D2 WDR1
Column: media-6.csv--Unnamed_677

Genes (10): AMMECR1 BMP3 BPHL CAD FCGBP FGF18 GIGYF1 ST6GAL1 TCHP UBE2E1
Column: media-6.csv--Unnamed_678

Genes (10): AUNIP DPM2 HS3ST4 HSDL2 NMNAT1 PROZ SPTAN1 UBE2E2 UPF3A VPS16
Column: media-6.csv--Unnamed_679

Genes (10): CHCHD5 HS3ST3B1 INPP4B P2RY12 SCNM1 SHB SLC1A7 SPTB UBE2G1 WHR1
Column: media-6.csv--Unnamed_680

Genes (10): CYP3A43 DDA1 HS3ST3A1 INTS3 LDB1 LIN7A SHBG SPTBN1 UBE2G2 ZNF282
Column: media-6.csv--Unnamed_681

Genes (10): C7orf25 CARD19 IQGAP1 MVP PER3 SHC1 SLC2A1 SRC ST3GAL1 UBE2H
Column: media-6.csv--Unnamed_682

Genes (10): AKR1D1 EBF2 NRP2 PER2 POLDIP3 SLC23A1 SLC2A5 SMIM2 ST3GAL2 UBE2I
Column: media-6.csv--Unnamed_683

Genes (10): AHNAK BRCA1 KLC2 NRP1 SLC25A33 SLC3A1 SPINK8 SYNJ1 THRAP3 UBE2L3
Column: media-6.csv--Unnamed_684

Genes (10): BMP4 DNAJC30 FBXL17 KYAT1 MED12 PDCL3 SLC71A1 SREBF1 ST3GAL5 UBE2V1
Column: media-6.csv--Unnamed_685

Genes (10): CSRNP1 ERI3 IER3 NR1I3 SLC4A1 SREBF2 ST3GAL4 STK24 SYNGAP1 UBE2V2
Column: media-6.csv--Unnamed_686

Genes (10): BTBD10 CD84 MARCHF7 NABP2 NR1H4 SLC4A2 SRP54 SYNJ2 UBE3A URAD
Column: media-6.csv--Unnamed_687

Genes (10): BRAF LYPD8 NADK NUP153 RNF135 RRP36 SPATA20 SUMO1 TMEM11 ZFYVE21
Column: media-6.csv--Unnamed_688

Genes (10): DDX54 FBXW4 NR1D2 SLC13A3 SOCS2 SPATS2 SPHK1 SRP68 TMEM79 UBP1
Column: media-6.csv--Unnamed_689

Genes (10): AIDA EIF1AD GGH GORASP1 KCTD15 RBX1 SQSTM1 SRPK1 UCHL3 ZSWIM4
Column: media-6.csv--Unnamed_690

Genes (10): CDC42 CFLAR HRCT1 SECISBP2 SGPL1 SMTN SRPK2 TMEM175 UCN USP46
Column: media-6.csv--Unnamed_691

Genes (10): CCN4 CDC16 DOP1B NIBAN2 PRRG4 SLC5A3 SRPRA TMPRSS3 UGCG ZDHHC16
Column: media-6.csv--Unnamed_692

Genes (10): ASPSCR1 DRC8 NUCKS1 PROM1 REC8 SSR1 TAX1BP1 UGP2 VWA1 WNK4
Column: media-6.csv--Unnamed_693

Genes (10): DMTF1 ING5 KRIT1 KSR1 METTL16 RFX7 SSR2 UGT8 UNKL WNK2
Column: media-6.csv--Unnamed_694

Genes (10): ANKRD13A CASTOR1 CDH1 EIF2B5 FTO SHOX2 SSTR3 ST3GAL3 UMOD WDR83
Column: media-6.csv--Unnamed_695

Genes (9): CPNE3 ELOVL6 MFSD1 SKOR2 SSTR5 ST8SIA1 TSC22D1 UCK2 UTP23
Column: media-6.csv--Unnamed_696

Genes (9): ASAP2 BUD31 DENND2B GINS4 MLPH PAPOLG PLPPR2 VPS51 ZBTB8A
Column: media-6.csv--Unnamed_697

Genes (9): BMP1 LLPH MTMR2 NR1I2 SLC6A4 SMURF2 STAC UQCRB WDR77
Column: media-6.csv--Unnamed_698

Genes (9): ACTN3 CASP10 CCDC136 FCGBP PMEL SLC25A23 SLC6A6 STAT1 UQCRFS1
Column: media-6.csv--Unnamed_699

Genes (8): CPNE1 LPIN3 PROZ SMYD3 STAT3 TRAPPC6A UQCC2 UROD
Column: media-6.csv--Unnamed_700

Genes (9): AP1G2 CARD14 CASD1 CHCHD6 PHLDB3 RUSF1 STAT4 UROS WHR1
Column: media-6.csv--Unnamed_701

Genes (9): AP1M1 ATPAF1 CSTPP1 LDB1 NUDT22 RASAL3 SLC6A9 STAT5B USF2
Column: media-6.csv--Unnamed_702

Genes (8): C1orf116 CLRN1 MTARC1 PER3 PYM1 SGCE SLC6A11 TTC23
Column: media-6.csv--Unnamed_703

Genes (8): HERC3 MRPL14 NUDT16L1 PER2 SLC6A12 TAF1D TNS3 UTRN
Column: media-6.csv--Unnamed_704

Genes (8): BMP6 CCNC KDM6A MAPKAP1 NR0B2 PARP12 SIPA1 SYNJ1
Column: media-6.csv--Unnamed_705

Genes (7): DHX58 GAREM1 HERC2 IER3 SLC6A13 UVRAG VPS25
Column: media-6.csv--Unnamed_706

Genes (8): CREB3L2 HERC1 MON1A MRPS9 NDUFAF5 SLC7A1 SYNJ2 VAV1
Column: media-6.csv--Unnamed_707

Genes (8): ACBD6 ARHGEF7 BSN DERL1 IPPK MRPS6 SLC7A2 VAV2
Column: media-6.csv--Unnamed_708

Genes (8): CCDC28B MBD4 MEAF6 MRPS5 SARNP SLC8A2 SPHK1 VBP1
Column: media-6.csv--Unnamed_709

Genes (8): ILRUN MBOAT7 SKAP2 SKI SLC7A4 SQSTM1 VCL ZBED3
Column: media-6.csv--Unnamed_710

Genes (8): FKRP FNDC3B FUBP3 SGPL1 SKIL SLC8A1 VDAC1 ZNF414
Column: media-6.csv--Unnamed_711

Genes (8): CCND2 CDC16 MCRIP2 MMP28 MRPL34 SIAH2 SLC9A1 VDAC2
Column: media-6.csv--Unnamed_712

Genes (8): MICAL1 MRPL32 NAE1 PCGF5 SLC9A3 TOP3B VDR ZSCAN5A
Column: media-6.csv--Unnamed_713

Genes (9): AP3D1 CERK COA8 GDPD3 SKP1 SLC9A5 STAU1 TAX1BP1 VEGFA
Column: media-6.csv--Unnamed_714

Genes (9): AKT1S1 BTRC CRTC3 GNPTAB KRIT1 PINK1 SLC10A1 STIM1 VEGFB
Column: media-6.csv--Unnamed_715

Genes (9): CCND3 COG8 EIF2B3 EZR GINS3 NEK4 NOL12 SKP2 SLC12A2
Column: media-6.csv--Unnamed_716

Genes (9): EIF2B5 EPS8L2 P4HA2 PRRC2A SLA SLC12A3 SOAT2 STK3 VIPR2
Column: media-6.csv--Unnamed_717

Genes (9): CAVIN2 CPNE3 LMF1 REEP1 SLC12A4 STK4 USP13 VRK1 ZNF576
Column: media-6.csv--Unnamed_718

Genes (9): ACD BUD31 CDKL5 DDX31 HPS4 RASAL1 SLC15A1 THTPA VTN
Column: media-6.csv--Unnamed_719

Genes (9): EFHD2 HOOK3 MTMR3 MYRF NAV3 RAPH1 RMND5A SLC15A2 STK10
Column: media-6.csv--Unnamed_720

Genes (9): IQCH MTMR2 NAV1 NSMAF SLC16A1 SLC1A2 STK11 TTPAL VWF
Column: media-6.csv--Unnamed_721

Genes (9): ACTN3 BRCC3 CASQ1 CDK15 NAV2 SLC17A1 ST6GAL1 STRN WAS
Column: media-6.csv--Unnamed_722

Genes (9): ABCC10 CPNE1 FSD1 NBEAL1 NCK2 NMNAT1 SLC34A1 STX1A ZAN
Column: media-6.csv--Unnamed_723

Genes (9): ABHD16A AP1G2 BMPR1A CYSTM1 EIF4H FGD3 P2RY12 SLC1A3 STX3
Column: media-6.csv--Unnamed_724

Genes (9): AP1M1 ATG16L2 CLIP2 CYP3A43 GNPAT SLC18A1 SLC39A7 SLC4A3 STXBP1
Column: media-6.csv--Unnamed_725

Genes (9): CARD11 CORO2A ENDOU MMEL1 MRPL44 MVB12B SLC18A2 ST3GAL1 SULT1A1
Column: media-6.csv--Unnamed_726

Genes (9): CACNA1I DCAF10 DYRK3 SEC16B SLC19A1 ST3GAL2 SULT2B1 TMEM135 WFS1
Column: media-6.csv--Unnamed_727

Genes (9): BMP3 CACNA1H KLC2 NELFE NSD2 RAB11FIP4 SLC20A1 STBD1 SUOX
Column: media-6.csv--Unnamed_728

Genes (9): BST1 CACNA1G DAGLA DYNC2I2 FBXL17 MAML2 SLC20A2 UPF3A ZXDC
Column: media-6.csv--Unnamed_729

Genes (9): ABCC8 CCNC FCRL2 FRMPD3 SELENBP1 SLC1A7 SLCO2A1 ST3GAL4 WNT2
Column: media-6.csv--Unnamed_730

Genes (9): BCL2L14 BMERB1 DOT1L HERC2 INTS3 MARCHF7 SLCO1A2 SURF4 WNT3
Column: media-6.csv--Unnamed_731

Genes (9): BMPR1B LZTS2 MBD4 NOX5 PGLYRP1 SLC2A1 SPATA20 SURF6 WNT5A
Column: media-6.csv--Unnamed_732

Genes (9): ABLIM2 BST2 CYBC1 LIMD1 SKAP2 SLC13A3 SLC22A1 SLC2A5 WNT7A
Column: media-6.csv--Unnamed_733

Genes (9): AIDA FUBP3 FYCO1 GLB1L2 L3MBTL3 SLC22A3 SLC3A1 SVIL WNT10B
Column: media-6.csv--Unnamed_734

Genes (8): BMP4 CCND2 KLC4 NEURL4 SLC22A4 USP46 WDR25 WNT11
Column: media-6.csv--Unnamed_735

Genes (9): KALRN NIBAN2 PAGR1 SLC22A5 SLC4A1 SLX4 SYN1 TOP3B WNT2B
Column: media-6.csv--Unnamed_736

Genes (9): AP3D1 DOC2B DPH6 RIPOR1 SLC4A2 SLIT1 SYN2 VWA1 WNT9A
Column: media-6.csv--Unnamed_737

Genes (9): BTRC CDKL2 DOC2A GET1 NADK NKAIN1 RFX7 SLIT3 SYT1
Column: media-6.csv--Unnamed_738

Genes (9): ATP13A3 BTD CCND3 FAM120B SMARCA2 SPATS2 ST3GAL3 SYT8 WRN
Column: media-6.csv--Unnamed_739

Genes (9): ABHD8 SMARCA4 SMTN SPIRE2 ST8SIA1 TACC1 UBE3D USP13 WT1
Column: media-6.csv--Unnamed_740

Genes (9): CCNG2 CDC73 CPLANE1 HPS4 JPH4 PAPOLG STK33 TACR1 XBP1
Column: media-6.csv--Unnamed_741

Genes (9): BMP1 CORO7 CUL4A KLF9 NAV3 PHLDB2 PLEKHA3 SLC5A3 XPNPEP1
Column: media-6.csv--Unnamed_742

Genes (9): CARS2 NAV2 PHACTR4 PLPP5 PMEL TADA2A TMEM250 WNK4 XPO1
Column: media-6.csv--Unnamed_743

Genes (9): FGD3 GHDC LPIN3 RNF128 SMARCB1 TAF1C TAF2 WNK2 XRCC2
Column: media-6.csv--Unnamed_744

Genes (9): CAPRIN2 CASD1 CASTOR1 MCM8 MRPL24 MVB12B TAF1B TAF4 XRCC3
Column: media-6.csv--Unnamed_745

Genes (9): ARMH3 CUL3 FMNL1 KLHL6 RASAL3 SKOR2 TAF1A TAF4B ZSCAN18
Column: media-6.csv--Unnamed_746

Genes (9): CALCA GRAMD2B MAP3K14 SEC16B TAF6 TTC23 XRCC5 ZBTB8A ZC3H8
Column: media-6.csv--Unnamed_747

Genes (9): AACS ADIPOR2 HOPX KLF5 MRPL14 SLC6A4 SNX21 STBD1 YY1
Column: media-6.csv--Unnamed_748

Genes (9): CDIN1 CERS4 CLIC3 DYNC2I2 LDLRAD4 SIPA1 SLC6A6 TAL1 ZBTB10
Column: media-6.csv--Unnamed_749

Genes (7): BRSK2 CUL2 KCTD14 SELENBP1 SIRAL1 TALDO1 YWHAE
Column: media-6.csv--Unnamed_750

Genes (9): ACSS1 BMERB1 HIP1R MRPS9 RIC3 SLC6A9 SMARCC1 TAP2 YWHAG
Column: media-6.csv--Unnamed_751

Genes (9): BAZ1B CUL1 LIMD1 MRPS6 RASL11B SLC6A11 TAPBP VCPKMT YWHAZ
Column: media-6.csv--Unnamed_752

Genes (9): GLB1L2 LRRC61 MAK16 MRPS5 NAA16 SLC6A12 TARBP1 ZAP70 ZNF616
Column: media-6.csv--Unnamed_753

Genes (9): ATRN BMP6 CCNJL FER1L5 SF1 SKI TARS1 TMEM108 TNFSF18
Column: media-6.csv--Unnamed_754

Genes (9): CNTN2 FAM110B HMBOX1 KLC4 LYNX1 MAP1LC3A SKIL SLC6A13 ZFP36
Column: media-6.csv--Unnamed_755

Genes (9): ACVR1 CHID1 FOXN1 MRPL34 PTTG1IP SEMA5A SLC7A1 SNRNP25 TAFAZZIN
Column: media-6.csv--Unnamed_756

Genes (9): CFAP410 GALNT14 GNPTG MED30 MRPL32 SLC7A2 SYT8 TBCC TRAK2
Column: media-6.csv--Unnamed_757

Genes (9): MCFD2 NDNF SKP1 SLC8A2 SMARCD1 TBCD TTF2 UBE3D ZNF3
Column: media-6.csv--Unnamed_758

Genes (8): BMF FAM184A PHLDB2 PINK1 SMARCD2 TBCE TPST2 ZNF182
Column: media-6.csv--Unnamed_759

Genes (8): ARMC7 CASR SKP2 SMO SPAG9 TBL1X TMEM250 TMEM50B
Column: media-6.csv--Unnamed_760

Genes (9): ARSJ BTAF1 SLA SLC7A4 SMPD1 TAF1C TBXA2R TPST1 ZNF24
Column: media-6.csv--Unnamed_761

Genes (9): CLXN ERI1 PARD6B REEP1 SLC8A1 SMPD2 TAF1B TBXAS1 ZKSCAN1
Column: media-6.csv--Unnamed_762

Genes (9): ACD EFCAB11 MCPH1 PSTPIP2 SLC9A1 SMS TCEA1 ZGPAT ZSCAN21
Column: media-6.csv--Unnamed_763

Genes (9): CA1 KLF11 RAPH1 RHBDF2 SCRN2 SIGLEC1 SLC9A3 TAF1A TCEA2
Column: media-6.csv--Unnamed_764

Genes (8): KIRREL3 MPZL1 MZF1 PSTPIP1 RPAP3 SLC1A2 SLC9A5 SNAP25
Column: media-6.csv--Unnamed_765

Genes (8): ARHGAP10 CA2 CDK15 FNDC1 GPRC5A MAP3K14 SLC10A1 SNAPC1
Column: media-6.csv--Unnamed_766

Genes (8): CA4 NBEAL1 NEIL1 SLC12A2 SNRPA SOCS3 YIF1B ZNF469
Column: media-6.csv--Unnamed_767

Genes (9): CLIC3 HSPBAP1 MLIP MSMP SLC12A3 SLC1A3 SNRPD3 TNRC18 ZNF69
Column: media-6.csv--Unnamed_768

Genes (9): AFAP1L2 BRSK2 DUOXA1 ELOC ICE2 SLC12A4 SLC4A3 SNRPE ZNF70
Column: media-6.csv--Unnamed_769

Genes (8): BNIP3 HIP1R IL38 MRPL44 PLEKHF2 SLC15A1 STPG1 ZNF74
Column: media-6.csv--Unnamed_770

Genes (8): C3orf52 DGAT2 MAP7 OTULIN SLC15A2 SNTA1 TMEM135 ZNF76
Column: media-6.csv--Unnamed_771

Genes (8): BMP3 EBPL KLHL13 NFS1 NLRX1 SLC16A1 SNTB1 ZNF79
Column: media-6.csv--Unnamed_772

Genes (9): BAZ1B CA6 GLYR1 PRC1 SLC17A1 SNTB2 TCF4 UPF3A VEPH1
Column: media-6.csv--Unnamed_773

Genes (9): CA9 FASTKD1 HNF1A MCU RNASE7 SLC1A7 SLC34A1 SOAT1 TP53I13
Column: media-6.csv--Unnamed_774

Genes (9): BMPR1A GLIS2 HNF1B INTS3 OGFOD2 RELL1 SLC7A6 SOD3 THAP3
Column: media-6.csv--Unnamed_775

Genes (9): BNIP3L EXOC3L2 SLC13A2 SLC18A1 SLC2A1 TCF3 USP32 VTCN1 ZNF133
Column: media-6.csv--Unnamed_776

Genes (8): CTU1 RTL10 SLC18A2 SLC2A5 SORL1 STARD13 TRIM55 ZNF135
Column: media-6.csv--Unnamed_777

Genes (8): FAM110B KDM2B PIAS2 SLC19A1 SLC3A1 SOS1 STEAP4 ZNF136
Column: media-6.csv--Unnamed_778

Genes (8): BMP4 COX19 GALNT12 SEMA5A SLC20A1 SLC9A7 SOX5 ZNF142
Column: media-6.csv--Unnamed_779

Genes (8): FKBP6 MED30 SLC20A2 SLC4A1 SOX12 ZMAT4 ZNF143 ZNF486
Column: media-6.csv--Unnamed_780

Genes (8): ASH2L HINT2 PCGF2 SLC4A2 SLCO2A1 SP2 TMEM41A ZYG11B
Column: media-6.csv--Unnamed_781

Genes (8): CLDN8 DST MCEE MCFD2 NADK OGFOD3 SLCO1A2 ZBTB16
Column: media-6.csv--Unnamed_782

Genes (8): BMF BMPR1B LOXL3 LRRK1 PYGO2 SPAG1 SPATS2 ZNF146
Column: media-6.csv--Unnamed_783

Genes (9): CREB3L3 LDB2 NOL9 SLC22A1 SPAG9 TCF7L2 UAP1 ZNF148 ZSWIM4
Column: media-6.csv--Unnamed_784

Genes (9): CA12 CAT CLDN9 ERI1 NPEPL1 SLC22A3 SMTN SPARC ZEB1
Column: media-6.csv--Unnamed_785

Genes (9): CPLANE1 GCFC2 SH2D2A SLC22A4 SORBS2 SPAST SPOCD1 TBL1XR1 ZNF154
Column: media-6.csv--Unnamed_786

Genes (9): AAGAB COX4I2 IL33 PSTPIP2 SLC22A5 SLC5A3 SPG7 TCF12 VEZF1
Column: media-6.csv--Unnamed_787

Genes (9): GPT2 SCRN2 SLIT1 SPI1 TCF20 TRIM26 VPS37B WNK4 ZNF697
Column: media-6.csv--Unnamed_788

Genes (9): ANKRD55 BPGM LNX1 MLX PKMYT1 PSTPIP1 RNF112 SLIT3 WNK2
Column: media-6.csv--Unnamed_789

Genes (9): CACNA1C CASTOR1 GPRC5A PIGQ PLEKHA8 SMARCA2 SPINT1 TCOF1 ZNF768
Column: media-6.csv--Unnamed_790

Genes (9): CNDP1 SKOR2 SMARCA4 SPP1 TCP1 USP14 WDR59 YIF1B ZNF205
Column: media-6.csv--Unnamed_791

Genes (9): BPHL CACNA1D MLIP NSUN7 STK33 TDG UNC119B ZBTB8A ZNF251
Column: media-6.csv--Unnamed_792

Genes (9): NARS2 PLEKHA3 POFUT3 SHF SLC6A4 SPTAN1 TEAD1 USP2 ZNF215
Column: media-6.csv--Unnamed_793

Genes (9): B3GNT9 KIFC2 MAP7 PHACTR4 SLC6A6 SPTB TBC1D17 TEAD3 ZNF236
Column: media-6.csv--Unnamed_794

Genes (8): CDC42BPA CREB3L1 LMAN1L NFS1 SLC30A1 SMARCB1 SPTBN1 TEC
Column: media-6.csv--Unnamed_795

Genes (9): CAPRIN2 CRACR2A MAFK PRC1 SLC6A9 SRC TECTA USP10 ZP3
Column: media-6.csv--Unnamed_796

Genes (9): AKR1D1 FMNL3 KMT5C MAP3K12 MCU SLC6A11 TEF ZNF750 ZSCAN18
Column: media-6.csv--Unnamed_797

Genes (9): BRCA1 CERS5 GRAMD2B PRDM2 SLC6A12 SLC7A6 TEK TUBA1C ZNF668
Column: media-6.csv--Unnamed_798

Genes (9): AACS BMP6 DDR1 DPP9 FZD3 PYROXD2 SLC13A2 SREBF1 TERF2
Column: media-6.csv--Unnamed_799

Genes (9): GEMIN7 OFD1 PAPSS2 PTP4A1 RGN SLC6A13 SREBF2 TERT ZBTB10
Column: media-6.csv--Unnamed_800

Genes (9): ELMO3 LRP8 MTA1 PAPSS1 PLCD4 SLC7A1 SMARCC1 SRP54 TESK1
Column: media-6.csv--Unnamed_801

Genes (9): BRAF KATNBL1 L3MBTL4 RASL11B RTN4IP1 SLC7A2 STARD13 TFCP2 TVP23A
Column: media-6.csv--Unnamed_802

Genes (9): ATP6V0D1 BSND LMNB2 LRRC61 MCTP1 NR2F2 PIAS2 SLC8A2 SRP68
Column: media-6.csv--Unnamed_803

Genes (8): CACNA2D1 COX19 FCRLA MICALL2 SEC22C SRPK1 TFDP1 TMEM108
Column: media-6.csv--Unnamed_804

Genes (8): ABHD14B CSDE1 KLHL36 LYNX1 NUP210L PPP1R3E SRPK2 TFDP2
Column: media-6.csv--Unnamed_805

Genes (9): CACNB1 CHID1 CLMN LRSAM1 SLC16A3 SLC7A4 SRPRA TFE3 ZNF496
Column: media-6.csv--Unnamed_806

Genes (9): ASH2L CACNB2 GSDMD ITPRID2 PDLIM1 SLC8A1 TFF1 TRAK2 ZNF503
Column: media-6.csv--Unnamed_807

Genes (9): CLDN10 CNOT9 LRCH3 PXDN SLC9A1 SMARCD1 SPRING1 SSR1 TFF2
Column: media-6.csv--Unnamed_808

Genes (9): ARMC5 CACNB3 CLDN8 KLHL22 SLC39A13 SLC9A3 SMARCD2 SSR2 TFF3
Column: media-6.csv--Unnamed_809

Genes (9): ALMS1 CLDN6 HHIPL2 P2RX6 SLC9A5 SMO SSTR3 TFR2 TMEM25
Column: media-6.csv--Unnamed_810

Genes (9): HPS6 MOGS PTPN5 PYGO2 R3HDM4 SLC10A1 SMPD1 SSTR5 TFRC
Column: media-6.csv--Unnamed_811

Genes (9): CBR4 DENND2B LDB2 RNF103 SLC12A2 SMPD2 TG TMEM259 VASH2
Column: media-6.csv--Unnamed_812

Genes (9): AGBL4 AIFM1 CACNB4 CLDN9 GSTCD SLC12A3 SMS STAC TGFA
Column: media-6.csv--Unnamed_813

Genes (9): DERL3 MALL ORAI1 SIGLEC1 SLC12A4 SLTM STAT1 TGFB1 ZNF598
Column: media-6.csv--Unnamed_814

Genes (9): MAPKAPK3 MMRN2 RRP9 SLC15A1 SNAP25 SPSB3 STAT3 TGFB1I1 ZBTB45
Column: media-6.csv--Unnamed_815

Genes (9): CBFA2T2 EHMT1 IL33 MFSD2A SEMA3B SLC15A2 SNAPC1 STAT4 TGFB2
Column: media-6.csv--Unnamed_816

Genes (9): ATG12 MOB3B RPUSD4 SLC16A1 SLMAP SNRPA STAT5B TGFB3 ZNF697
Column: media-6.csv--Unnamed_817

Genes (9): AIFM2 CAMKMT MANF PKMYT1 SESTD1 SLC17A1 SNRPD3 STAU1 TGFBI
Column: media-6.csv--Unnamed_818

Genes (9): C1orf198 EFCC1 ESAM SLC34A1 SNRPE STIM1 SYNGR3 TGFBR1 USP7
Column: media-6.csv--Unnamed_819

Genes (9): ADCK2 ADO BMPR1A BNIP3 CLMP NEK4 RAB7A RCCD1 TGM4
Column: media-6.csv--Unnamed_820

Genes (9): DHX57 KCNAB1 KDM8 SLC18A1 SNTA1 STK3 SYNGR2 TGFBR2 ZSCAN10
Column: media-6.csv--Unnamed_821

Genes (9): DUSP26 PEAK1 POMGNT2 RNF185 SLC18A2 SNTB1 STK4 TGFBR3 USP14
Column: media-6.csv--Unnamed_822

Genes (9): CDKL5 CRELD1 MIGA2 PIP4K2C PKDCC SLC19A1 SNTB2 TGIF1 ZNF251
Column: media-6.csv--Unnamed_823

Genes (9): CTDP1 FYRD1 NHEJ1 OTUB2 SLC20A1 SOAT1 STK10 TGM1 USP2
Column: media-6.csv--Unnamed_824

Genes (9): COL23A1 HROB KIFC2 SLC20A2 SOD3 STK11 TGM2 TMTC4 ZDHHC11
Column: media-6.csv--Unnamed_825

Genes (9): BNIP3L CREB3L1 CYREN NEXN NFATC2IP SLC68A1 SLCO2A1 STRN THBS3
Column: media-6.csv--Unnamed_826

Genes (9): ACVR1B ATPAF2 CEP89 LRFN4 NHERF4 SLCO1A2 SORL1 STX1A TSPO
Column: media-6.csv--Unnamed_827

Genes (9): BMPR1B CAD EBAG9 SOS1 STX3 THRA TLCD3A USP10 ZNF341
Column: media-6.csv--Unnamed_828

Genes (9): AOPEP AUNIP FMNL3 MYADM SLC22A1 SOX5 STXBP1 THRB TM4SF20
Column: media-6.csv--Unnamed_829

Genes (9): CENPL DPP9 NEK11 SCNM1 SLC22A3 SOX12 SULT1A1 TIA1 TMEM87B
Column: media-6.csv--Unnamed_830

Genes (9): DBNDD1 MTMR7 RPAP2 SLC22A4 SLC35B4 SMDT1 SP2 SULT2B1 TIAM1
Column: media-6.csv--Unnamed_831

Genes (9): ATOH8 CBLL1 DDA1 DST MTA1 SCAF11 SLC22A5 SUOX TIE1
Column: media-6.csv--Unnamed_832

Genes (9): BST1 GID4 L3MBTL4 MYOM2 NUDT18 SLIT1 SPAG1 TIMP2 UTP4
Column: media-6.csv--Unnamed_833

Genes (9): ABCC8 AHNAK ATP6V0D1 RABEP2 SLIT3 SPRYD3 TIMP3 UAP1 YTHDC1
Column: media-6.csv--Unnamed_834

Genes (9): MIDEAS PDCL3 RAB2B SEC22C SMARCA2 SPARC SURF4 TIMP4 UBA5
Column: media-6.csv--Unnamed_835

Genes (9): CABLES1 DCAKD ERI3 RITA1 SCARF2 SMARCA4 SPAST SURF6 TJP1
Column: media-6.csv--Unnamed_836

Genes (9): BST2 HDAC11 MYLK3 NABP2 SLC16A5 SPG7 STK33 TK1 ZFYVE19
Column: media-6.csv--Unnamed_837

Genes (9): ARHGEF2 DDX54 LPCAT1 PLEKHA3 SLC16A3 SPI1 SVIL TK2 ZNRF1
Column: media-6.csv--Unnamed_838

Genes (9): BPGM HSH2D KCTD15 PDLIM1 PHACTR4 RASSF9 RIN3 SYN1 TKT
Column: media-6.csv--Unnamed_839

Genes (9): ABHD13 CNOT9 SECISBP2 SMARCB1 SPINT1 SYN2 TLE1 WDR20 ZNF672
Column: media-6.csv--Unnamed_840

Genes (9): ASPSCR1 ATP8B4 CAPRIN2 RFT1 SLC39A13 SPP1 SYT1 TIGD5 TLE2
Column: media-6.csv--Unnamed_841

Genes (9): BPHL BTD METTL16 MSANTD3 PPFIBP2 RPP21 TLE3 TTC5 ZSCAN18
Column: media-6.csv--Unnamed_842

Genes (9): AIFM1 C11orf52 FTO GRAMD2B PRR5L SPTAN1 TACC1 TLE4 TNS4
Column: media-6.csv--Unnamed_843

Genes (9): AACS CD247 CGNL1 CYBRD1 DERL3 ELOVL6 SPTB TACR1 TLL2
Column: media-6.csv--Unnamed_844

Genes (9): COG7 KCNQ4 KLF9 MLPH NAA60 RELT SPTBN1 TLN1 ZBTB10
Column: media-6.csv--Unnamed_845

Genes (9): BTNL8 MYOZ3 RRP9 SEC62 SMARCC1 SRC SYTL1 TADA2A WDR77
Column: media-6.csv--Unnamed_846

Genes (9): ADM2 AKR1D1 ANKRD40 DCLK1 RASL11B SLC25A23 TAF2 TLR5 UBASH3B
Column: media-6.csv--Unnamed_847

Genes (9): ARHGEF1 BRCA1 LRRC61 MAP6D1 NR2E1 PPFIBP1 SLC25A51 TAF4 TRAPPC6A
Column: media-6.csv--Unnamed_848

Genes (9): CARD14 CBFA2T2 FBXL20 LRRFIP1 SREBF1 TAF4B TMEM108 TSPAN8 UBXN8
Column: media-6.csv--Unnamed_849

Genes (9): AJUBA ATG12 INTS4 LYNX1 SREBF2 TAF1D TAF6 TNIP3 TSPAN4
Column: media-6.csv--Unnamed_850

Genes (9): AURKB CHID1 GPR137B KIAA0319L KLF5 MAPKAP1 SESTD1 SRP54 TOX2
Column: media-6.csv--Unnamed_851

Genes (9): BRAF BTF3L4 DHX58 FRMD5 SYNPO2L TAL1 TRAK2 TRAPPC10 XPR1
Column: media-6.csv--Unnamed_852

Genes (9): COQ8B LARGE1 NDUFAF5 RANBP3 SMARCD1 SRP68 SYNGR3 TALDO1 TMPRSS2
Column: media-6.csv--Unnamed_853

Paper: PMC9901011 (part 4 of 9)
